Source: Rummagene, which extracts columns of genes from supplementary tables. Genes are given as human symbols even where the study used another organism, and not in the table's order.

Genes (13): AP1G1, CCAR1, CHD8, CKAP5, EIF4G1, GNL3, KIF24, PPAN, PTCD3, RPL13, RPL3, RPS11, RPS8
Column: biology-08-00001.nxml--Host_Gene

Paper: PMC6466398
